Gene lists read by software from the paper's tables and supplementary files (Rummagene). Names were converted to human gene symbols, whatever the organism studied; row order is not kept.

Genes (1625): DCAF8, WDR91, MAP2K6, MAPK14, GRK2, STK32B, DDIT3, PLA2G2E, PLA2G4B, WNT16, MEF2C, IL11RA, MAST3, PRAG1, DYRK1B, MUSK, EDNRB, IL23A, HNF4A, CDK12, ACTRT2, WDR81, WDR37, NR5A2, MTNR1B, TP53, NOTCH2, MYD88, ARHGAP20, NR2F6, GSK3A, AKAP13, PIK3CD, STXBP4, WDR76, TNFRSF10B, MICAL1, GABRB3, VRK3, SBK3, KREMEN1, NEK2, UBE2B, BCAR3, OTOP3, PLA2G1B, MAP3K3, RPS6KB1, PCSK5, DFFB, DOK7, MAML2, CDC20B, RIPK4, ANAPC10, STK11, CTF1, RRAD, TGFBR1, CISH, TLE1, ACTL7A, FGF7, AREG, LPXN, GSK3B, CCNB2, SLC34A1, PEX7, SCYL2, IRF9, MATK, ACVR1C, BRSK1, ACVR2A, TAMALIN, BRCA1, SNW1, CCNG2, MED14, WDR17, CDC20, GLIS2, MPL, IL1R1, SIRT1, EXOC8, BHLHE41, FBXW7, IFNAR1, ETS1, GNAQ, HSPB6, AMHR2, MAP4K1, MBIP, CIC, MST1, GNB5, BMX, CCNP, DAPK3, S1PR1, PEBP4, BTK, EIF4EBP1, NR1I2, OXTR, CCNI2, GRIA4, NR5A1, SOX13, HHAT, KCNQ1, LRIG1, SORBS1, ADGRB1, ATR, PDK1, PTPRF, MRAS, SEC31B, MEGF8, CAMKK2, ARMC6, GRB7, IL19, ULK3, BOC, NUAK1, PRKD2, ARHGAP9, PRKCG, PNCK, SOCS4, SH2B2, P2RX7, FER, IL2RB, SHC3, IL2, WDSUB1, RGS19, SH3GL2, FAM222B, STK24, SEZ6L2, BUB1, ITGA4, MEP1B, OPRK1, SMAD7, SKIL, YAP1, WDR26, PLA2G4A, RUNX2, PLA2G2C, STRADA, BMP2, BRWD3, AZI2, ITGB2, NR4A3, PRRT2, CAMK1, PTPRK, WDR74, EIF2AK2, RPS6KC1, CHAF1B, PSKH2, SH2D7, WDR18, HASPIN, SKI, ITGB1BP2, UCHL5, PLA2G2F, TNFAIP3, IRS1, TAL1, POC1B, LIFR, CCND1, CNTN1, CRLF2, ADGRG6, ATF2, CABLES1, STUB1, WNK2, IGFLR1, SAG, FKBP1A, WNT1, RPS6KA4, NR1H3, WDHD1, ZNF710, ULK1, WDFY2, IL1B, ERBB3, FOXO4, DKK1, WDR5, NFKBIA, AKAP9, EFNB3, IHH, ELK1, MAST4, CSF2, MYC, MALT1, PIM1, EIPR1, SOCS5, UBE2D4, EXTL1, AP2A2, NGEF, CASP1, DACT2, CDC7, EPO, WDR3, CAMK1D, PCSK2, MAPK8IP1, POTEF, PSKH1, JAK2, STAT2, HTT, NEURL1, GRIK1, STK32A, RASA1, ERBB4, PCSK1, CCNL1, PRLR, MAP3K12, GRIN2C, FOXP3, FGF3, STRADB, ZNF106, TGFB1I1, NEDD4, NRK, CAV2, RAB5A, BMP4, UBE2QL1, MYO3A, CIRSR, ITGB3, WDFY3, MAP3K4, SMC1A, WDR12, WNT5A, MELK, GDF11, EPS15, FGF1, TIAM1, CELSR2, UBE2L6, DDB2, ARRB2, TIE1, SGK1, IFT20, MAPK6, VDR, SUPT6H, GRB14, WDR75, EML6, SOCS6, APC, RIMS4, WDR6, CHRM2, PHKG1, CDC42BPG, MCPH1, UHMK1, FOXH1, GMFB, DVL3, ARVCF, TRAF3IP2, IL16, SFRP1, CDK10, MLST8, WNT2, GPR45, CAMK2B, THPO, NOTCH2NLA, PPP4C, ITGA9, DYNC2I2, MAP3K14, EML5, SBK2, HTR2C, TAOK1, RGS10, PWP2, KCNJ11, CFAP251, DAPK2, DUSP3, DUSP4, MYLK, TRIB2, PELI1, MIB2, MNAT1, C5AR1, CDKL3, AKTIP, TBXA2R, SNX9, KIT, UBE2K, NTRK3, NAIP, HSH2D, GRK5, TLR4, PRKCB, CRADD, TRAIP, DMPK, AXL, ARAP1, XIAP, SMAD4, WEE2, IL4, TGFB3, IFNGR2, IL10RA, APBB1IP, GNB3, CCKBR, GRIN2A, INSR, PI4K2B, PLA2G4C, DLL1, TLK1, IL26, GRAPL, CCDC136, SOCS3, PRKCA, FGF10, PLAA, DAPK1, PRKAB1, IFT140, LCP2, EDA2R, UBE2Q1, PRPF40B, PDK2, MEP1A, KIFAP3, TYROBP, PRKCE, SUFU, PDC, WIPI1, GAB2, SGK3, UBE2C, ATF1, LHCGR, IL3RA, DYRK2, RGL1, BCL9, MAP3K2, ITPR1, PCSK4, ATM, RND1, WWC2, FGF2, RSKR, DPH7, PLK4, STK25, CSF3R, ITSN1, ZFYVE9, NDC80, POFUT1, DMXL1, MOXD1, IL12A, CCNT1, HBEGF, CELSR3, TEC, CCKAR, PIK3C2A, KIDINS220, CHEK2, PROSER3, CCNO, SHANK2, NR3C1, NR3C2, PRLHR, YTHDC1, OBSCN, TGFB2, PRKD1, PDE3B, MAP3K11, EP300, IL21R, PTCH2, GABRR1, TICAM2, ADAM17, IL27, TNFRSF10A, ACTRT3, NUAK2, CDK5, WDR24, PLRG1, BRWD1, WDR64, USH1G, TGIF1, SPOP, DUSP10, AGAP2, GPR62, PLA2G2A, GNG4, PES1, CNTN6, CTDNEP1, SGK2, NEK11, PRKD3, PDGFRA, FBXW10B, ATG16L1, NEK6, ADAMTSL1, IL22RA2, ADRA2A, SH3BP5, PTN, IL5, RGS7, MTAP, CAMK4, CCNE1, MAML3, GRM3, MAPKBP1, HUNK, CHN2, INVS, STAT4, ESRRA, ROR2, CCNC, CNTD1, PPP1R9B, UBE2G1, GIPC1, PRKAR2A, IL20RB, MAPK7, RBBP5, SAP18, BIRC5, INPP5D, NAA38, DNAI4, INS, TLX3, PGR, HOMER1, DCAF11, CD2, IL1A, SRPK3, HYAL2, AP4M1, RCVRN, PKD1, HCK, NR2F1, NRG2, MAP2K4, NEK1, NRDC, SH3GLB1, BMPR1A, NCOA3, DVL1, TMEM100, NR2C1, PRP4K, TBL2, PSEN2, GJD3, RAB5B, IL15, KATNB1, DAW1, TBL1XR1, EPOR, TBX2, PRKX, PPARA, GPC3, HGF, TP73, CBLC, WDR72, COP1, TXK, MASTL, TRAF2, PTK2, DOK2, RASSF2, SIX1, FBXW8, RHOQ, NCSTN, WDR11, RHO, TRIP6, CTNND2, PAXIP1, DNER, EFNA5, ITGB7, ACTL6A, KCNK15, NTRK1, HTR2A, AURKC, IL23R, ZNF410, BIRC6, MAVS, NTF3, TICAM1, MAP3K5, PTPRA, PTPN22, EFNA4, TRAF3, CFLAR, RASSF7, WIF1, NGF, TLE3, HUS1, DUSP6, PRKAA1, GAK, MAP3K6, ADRA1B, RET, WEE1, IFNG, FOXO1, WDFY4, ADAM10, PPARG, WDR31, CDK15, HOMER2, FZD1, UBE2Q2, ERCC8, MAP4K2, CLK3, KSR1, GRAP2, VRK2, DDR1, UBE2T, DCLK3, IRAK1, MAPKAPK5, CD79B, SYK, MAP3K20, WDFY1, TAOK2, DLL4, DNAAF10, EVL, TNFRSF11A, CLK4, GRIN1, NEK8, RASSF4, TOLLIP, FRS3, ESRRG, TRAPPC1, POU3F1, PCSK6, AKT1S1, CDK8, ACTR6, NEK9, WDR46, PIAS2, STK17B, FRAT1, AP5M1, CD28, FNBP4, SCAP, RNF111, IL22, EGR3, FHL3, RPS6KL1, CNTNAP1, WDR7, NRIP1, HIRA, HHIP, MAPK3, EPS8, TNFRSF14, TSSK3, MBTPS1, TLE2, ARL4D, TNFRSF13B, NBEAL2, FYN, PLA2G4D, WWOX, CDC6, TEK, SPATA25, SAMD10, UBE2E3, SH2D2A, PSENEN, AMH, S100Z, MST1R, PLA2G6, UBE2E1, OTUD7B, LEP, PDGFD, HECW2, TNFRSF8, GRM1, PTPRE, WAC, IRS2, FZD5, FSHR, TRIB3, RASIP1, PRICKLE3, GCNT2, CCN5, ACTBL2, CDK5R1, ARPC1A, ACTR3B, NTRK2, PLCE1, STRN4, CSF2RA, IL3, CNKSR2, ELP2, LFNG, CDK7, CORO2A, TRAF6, WDR25, FLT3, ITGA1, FOXO3, TBL1Y, MDC1, GATA3, WDR27, BIRC2, MARK1, GRK4, MAPK8, NGFR, WDR62, DCLK2, STRN3, MFAP2, NEDD4L, PROCA1, CAV3, SH2D6, OSM, PPP1R1B, PPP1R2, FGF17, RAPGEF4, EED, CHUK, TGFBRAP1, NKIRAS1, SMAD3, MTSS1, NIM1K, SPOPL, UPP2, PTH1R, RANBP9, NRGN, CAMK1G, GLI3, BMP7, IFNL3, PPP2R5B, EML1, SCTR, GCNT7, PLA2G10, NPHP1, IL11, GH1, TRAT1, SHD, FRK, VAV3, PPP2R5A, NR1H4, AKT3, CDK2, EFNA2, RAC3, DYRK3, CARD11, GTF3C2, DYRK1A, LIMK1, PITRM1, PRKAR1A, GRM5, UBE2R2, TLR3, CYSRT1, PIK3CG, STAT5B, PIAS1, BLNK, ANGPT4, SMO, GRIA2, GRIA1, FGFR1, ACTL9, CCND2, MYLK4, GRIP1, PTPRD, UFSP1, RAC2, PLXNB3, CXCR2, FCGR1A, TGFA, TRAF4, TPP1, MAPK12, WRAP73, PRKCH, VAV2, DSTYK, CTDSP2, PRKACA, GDF5, MAP3K8, NUP43, REV1, WDR89, EIF2AK4, TANK, CSNK1G2, FOXA2, IL4R, NR4A2, EGF, IQCF1, ACVR2B, UBQLN1, DBH, MEF2A, DOK3, MAPK11, BMPR2, FPR1, BCAS3, MYLK2, ZSWIM3, MAP3K13, TULP4, UBQLN2, ABHD16B, NR1H2, AKT1, WNT4, THNSL2, CHRNA7, PBK, RXRG, RRP9, WDR47, RASSF6, KSR2, NSMAF, SLA2, PCIF1, MFAP5, GP1BA, APH1A, KIF21A, EML3, BARD1, DUSP22, ADRA1A, SH2D4B, PRKCD, ESRRB, TMEM145, IL27RA, WNT10B, GNB1L, ELP1, FYB1, SLA, RAP1GAP, NUP37, STAT6, TAF5L, SPAG16, FZD4, FGF6, JAK3, WDR13, WDR45, DRP2, SHC2, DRD2, MAP3K9, TGFB1, DUSP5, STON1, FBXW10, PIAS3, CDKL2, NR4A1, TPBG, DNTT, TRIM37, FCGR2B, PLCB2, EML2, ITGAV, THRA, GAS1, ARAP2, UTP15, PWP1, AXIN2, DRC11, RAPGEF3, SHC4, FGFR2, IL21, GRIN2D, TBL1X, WDR88, MAP2K7, SPEG, LRP5, FBXW9, EPHA5, CSNK2B, LAMTOR3, FMN2, FADD, GP1BB, IL7R, SH2D1B, WSB1, WWTR1, GRB10, LTBR, IRAK4, ITGA7, CDKL1, MAP3K10, IL1RAP, ERBB2, CSNK1G1, SNIP1, RGS14, UBR5, CFAP57, PLD2, LTC4S, RARG, UTP4, DYNC1I1, CAPRIN2, MKNK1, AGRN, NEK7, IL13RA2, NR2E3, CDKN1C, WDTC1, ASIC1, MAPK9, LAT, CD19, IL2RG, DYNC1I2, NEDD1, INPPL1, NPHS1, NPR1, SCYL3, LATS2, FOXF1, PLD1, DNAI1, UBE2E2, IGF1, FLT1, CDK11B, POTEE, NR1I3, CORO6, TSC2, DBP, TCF3, IRAK3, PDE6G, UTRN, STKLD1, RAD9A, PHKG2, P2RY2, NCOA2, UPP1, STK32C, GADD45G, TLK2, ITK, VEGFB, TRIB1, AR, IL10, SNX21, ULK4, RALGDS, GNB4, ITGA2B, PML, RPS6KB2, RIPK3, NEK5, ACTR10, HIF1A, NBEAL1, BMP2K, PPP1R15A, SMURF1, CCNJ, CD79A, DTX1, CCNQ, MARK4, RBPJ, IL5RA, THRB, GRIN3B, SMAD2, GRIK2, GCNT1, GLMN, ARMC7, FOXL1, PTPN6, CDC42EP3, USP8, STAT5A, FIBP, WNK4, MED16, PKN1, CNTF, ARHGAP5, FZR1, CFAP44, WBP4, DNAI3, NCKIPSD, PTCH1, TBCK, CD3E, IGF1R, MYLK3, DGKQ, TESK1, ITGAL, SH2B3, GNB2, GNG12, ADRB2, NCOR2, SOCS7, RARA, SMAD6, WNT8A, MIB1, IRAK2, PLA2G4E, PASK, WDR70, ITFG2, PPP1R17, NEDD9, CCDC22, DLG4, PHIP, DAAM1, IL13, IL13RA1, WDR90, TOP2A, IL10RB, UBE2A, PPP2R2B, TNK2, DOK4, SOCS2, CDK17, AGTR1, PSTPIP1, ARR3, CCNH, LYST, SMURF2, PXK, UBE2F, NEK4, NOD1, ALK, RIPK2, ANKRD6, CCNG1, FGFR3, APBB2, NOS2, PPP2R5C, CLK1, TRADD, SSTR2, MFNG, CCNF, TOPBP1, MAPK10, SH2B1, IL22RA1, MEF2D, DCAF4, SIT1, INHBC, LMTK2, ULK2, ERN1, ANGPT1, GABRR2, DCTN2, PRKG2, WNT7A, CDK13, WDR54, ADAMTSL4, LIG4, NWD1, ANAPC2, CSPG4, PRDM10, TBC1D31, RAD51, ARMC1, WDR55, ATG16L2, WWP2, RPS6KA6, EPHA3, PRKCZ, TEP1, KYNU, PLK2, DMD, CSF3, PINK1, IGFBP1, APC2, IL31RA, FGF18, MAPKAPK3, MAP3K19, ARMC3, WDR48, MTNR1A, PLA2G5, PAG1, BIRC3, CDK4, PMPCB, CDK11A, TNS4, PLCG2, EPHB1, STK17A, PLAAT3, BMP6, GRK1, MET, GNAZ, TNFRSF19, ARHGEF15, ACVR1, RXRB, LIN37, SIX4, GRIN2B, STAP1, WSB2, BIRC7, TOB1, ANGPT2, ITGAM, CCN3, GRIA3, WDR43, FRZB, BMP8B, PKDCC, BTC, ABCC8, ESR2, MACF1, EFNA3, PAGR1, RXRA, JAG2, CDK3, MAP2K5, SUMO1, DVL2, STK40, APPL1, MAST2, CBL, PRKAG1, KAT2A, CD4, PDE4D, PEA15, ZSWIM1, CLK2, GRK6, FAM193B, ERRFI1, UBE2Z, NRG3, TYK2, CBLB, DAXX, FURIN, SHH, STAP2, ADRB1, TSHR, FOS, PDGFC, RPS6KA5, NLK, MAPKAPK2, PARP3, RFX1, PXN, CDC34, CDO1, PDIK1L, PIN1, UBE2D1, GAS7, INHBE, NKD1, BCR, CSF1, TNS1, ARHGAP39, MKNK2, SFRP2, MED12, DOK5, STK26, ADRA2C, AHI1, DDR2, CDC42SE2, PCSK9, IKBKE, TNFRSF10D, UBASH3B, TNIP2, CNTFR, RHOB, BLK, NOD2, SQSTM1, DISP2, DMXL2, AMBRA1, SHE, LEF1, APH1B, CDK19, NOS3, ACAP1, MAP3K1, RGL2, PTPN2, AVPR2, SH2D3C, PRKG1, CCNI, IL6, DISP3, PIAS4, STRN, ETS2, FLT4, DCAF6, CAMKK1, MAZ, RASSF3, PLK1, RGS12, WDR4, AURKB, RPS6KA2, BMPR1B, UBE2H, DUSP2, PDPK1, SPHK1, PRPF4, PLA2G3, RAPH1, CASP8, SH2D3A, FADS6, VAV1, RIN3, TAF5, EIF2AK3, SOCS1, TLR2, EPHA8, AP3M2, GTF2A1L, PTPRZ1, CORO2B, KIF21B, MDM2, WDR45B, LAT2, CCNA2, IKBKB, CTBP1, HOXA1, CCNB3, KAT5, EXOC2, CAMK2G, CD53, CUL3, KIF5A, PLA2G2D, DLL3, SRPK2, HOXC8, BOP1, TYRO3, RFC1, MAGI3, NUP153, NCOA1, GRIK3, AXIN1, PTK2B, WDR33, DUSP1, DUSP19, AAAS, BRCA2, CABLES2, ARHGAP27, CRLF1, ITGA11, PAK5, CIDEB, BMP15, RFWD3, PLA2G4F, MAP2K3, DRD3, HIPK1, PTPRC, TNS2, NEK10, GIT1, FES, OARD1, NISCH, SOS1, CBY1, LRRK2, WIPI2, APAF1, EPHA6, DHH, FBXW2, SH3BP2, PRKAA2, PLA2G12A, SMAD1, GRK7, XYLT1, SYNJ1, SH2D1A, HECW1, STXBP5, ITGB8, DYNC2I1, GDF1, SPAG6, CCR10, MVP, SNRK, UBE2V2, CHMP4A, SHC1, TRAF7, PRKCQ, TCF4, EIF2AK1, NLE1, PLK3, TENT5D, SHF, LEPR, UBE2W, WNT3A, GHR, PAM, MAGEA6, ROS1, INHBA, NBPF19, GDNF, LMTK1, CSF1R, ACKR3, GLI1, EFS, CFAP52, LTK, PCBP4, ARMC8, KCNH2, SIK2, KRTAP10-8, TRAF5, SBK1, GNG7, IGF2, LY6E, LRWD1, MED1, CORO7, SNCA, WDR49, MAST1, IFT122, CD247, BDNF, DAPP1, MERTK, DTX4, PRKN, PAK1IP1, PARD6A, PARP4, HDAC3, TRIM33, STXBP5L, KDR, PIK3C2B, GNG2, CNKSR1, DAB1, FOXC2, ARHGEF7, GCNT4, ACVRL1, PPWD1, BUB1B, CCND3, MOK, PTK6, IFT80, PITX2, CHEK1, RB1, STK39, GADD45B, PIDD1, IL36G, GAS6, CD81, OPRD1, RABEP2, AAK1, DCAF4L1, ACTR8, SIK1, PIK3R4, ACVR1B, NR1D1, TRAF1, ELK4, NR2C2, UBE2J2, LIF, FZD8, PTEN, GRK3, WRAP53, WDR35, SAV1, WDR41, WDR53, DYRK4, MADCAM1, TTBK1, ZRANB1, UBE2U, WDR86, MS4A2, FGR, SMAD5, PLA2G12B, CREB1, PLTP, UBE2G2, NR2F2, PIM2, IFNLR1, FAF1, FZD7, XRCC1, LSP1, CSF2RB, CCNE2, ASB16, CDK9, NOTCH3, RHEB, ABCA1, NUP214, DTL, IFNAR2, BAG3, CDKL4, WNK3, STK33, RHOU, CHN1, GRWD1, PTPRT, OSMR, SKAP2, IL6R, CDK18, RYK, TRPV4, CDC40, CLNK, ANKAR, DENND3, TIFA, PKMYT1, DMWD, ESR1, NR0B2, ECT2, DCAF12, PRKAB2, JUN, RARB, TLE4, MYO3B, MYO9B, BCAR1, PRKAG2, ADRA2B, DAB2, GDF6, LATS1, NRG1, HIPK4, MAGI2, IL9R, ACTR5, CCNT2, KIF22, TENM1, APBB3, HNF1A, WWC1, EPN1, CCNL2, HIPK3, LRRK1, TTK, FBXW4, WDR36, CD244, UBASH3A, PLCG1, ELK3, BCL10, PRL, GRAP, DCLK1, MAK, IL15RA, ERN2, WDR97, IL7, ANGPTL1, ITGA8, GFRA1, CCR5, DCAF13, NEK3, BRSK2, PCSK7, ADA, FZD3, NR0B1, CILK1, HIPK2, WDR87, CSK, DUSP9, IL12RB1, CREBBP, RHOD, MAX, DISP1, ACTR3C, TBK1, NRG4, RAB4A, EFNA1, TSSK6, RNASEL, DOK1, IL24, WWP1, NAT9, TIRAP, MAP3K15, NOTCH4, STK35, LAX1, TTBK2, DOK6, SRPK1, ITGAX, TMEM219
Column: 12964_2022_823_MOESM12_ESM.xlsx-Sheet3-Table_S8_Coverage_comparison_between_the_Ras_signaling_network_reconstructed_in_this_work_and_3_experimental_network_sources
Caption: Additional file 11: Table S8. Coverage comparison between the Ras signaling network reconstructed in this work and 3 experimental network sources

Genes (1372): TSLIG3A, PARVB, SLC2A14, H2BC3, PFKM, GSS, RPL23A, TUBG1, DAZAP1, EIF3M, AKR1C2, H2AX, EZR, ATP5F1B, EIF3L, CORO1B, KRT1, RPIA, ZNF706, ORC2, PTMS, RPS7, GLOD4, PIN4, SUMO4, MCM6, BUD23, SH3GL1, ACSL5, CLNS1A, API5, NACA, CUL4A, UNC45A, TPM4, DDX39A, NUFIP2, EEF1D, YARS1, KARS1, TIMP3, FOXP4, ATXN10, H2BC1, TMX2, HDAC1, RPL13, HOOK1, H1-4, DKC1, AASDHPPT, LDHA, PGD, SART1, SEC24D, SARNP, DPRX, CRYZ, PDS5A, DYNLL1, PFKL, SLC4A1AP, GTF2F1, YBX1, SF1, SEPTIN11, ALDOC, PHGDH, CCT3, MTHFD1L, HAT1, MAP7, SRP68, RAB2A, NAP1L1, NMT1, CPNE3, SDHA, ACY1, GLE1, SFPQ, SSR4, KIAA1614, POGLUT3, PSMB6, DDX3Y, IDH1, RTN3, EIF4H, BRD10, GDI2, RAB21, CYB5B, NELFB, RPS18, CCDC124, SCFD1, TSLIG3B, DNAJC10, HNRNPF, FUBP1, CNOT9, FBXO2, RRM2, TUBB2A, DDX42, BDKRB2, HNRNPA1, COLGALT1, ACAP2, HMMR, IFI16, DNAJA1, HMGN2, SUPT5H, NPM3, SEPTIN7, KRT6B, CACYBP, PPAT, HSP90B1, PDIA4, MRPL33, POLD1, NOC4L, H2AJ, RPL27, LSS, STAU1, SPTLC1, NELFA, HEXIM1, CBX3, ZW10, H2AC1, SUCLA2, RRP1B, SYNE1, IPO9, BIN1, APRT, TARS1, H3C15, PRDX5, GLS, EIF2B1, KRT5, MVD, GPT2, POF1B, SLC25A3, TRMT112, SERBP1, KLC4, CYRIB, PTPA, ARL3, CLUH, PCNP, PCID2, RPS23, CCT7, ATP5F1D, RRM1, FBL, ZNF593, PRDX3, H2AC25, EIF2S2, SLC46A1, SERPINB11, DTYMK, HNRNPH3, ME1, RCC1, RRBP1, RPS8, AGR2, DHX15, MRPL14, SKA1, PPME1, ALDH5A1, USP10, IMPDH2, DSP, PIGS, DDB1, MAGOHB, RBIS, GART, GPS1, DNAJB1, UBA1, IARS2, H2BC9, LRPPRC, LDHB, ACOT9, RPL6, CMBL, ATP1B1, RPN1, EIF3K, GSPT2, DDAH1, MYL1, GET3, PPIB, MAPRE1, SF3B2, TIMM13, PLS3, H2BC11, LRRC59, PSMD11, HSPH1, PPIL4, TPM2, ETFB, AIMP2, KCTD2, EIF1AX, GMDS, TUBB2B, NUP205, PRCP, PRDX6, HARS1, NPLOC4, ALDH7A1, H2AC11, CAT, TRIP13, RPL35, SERPINB12, KRT74, ARHGAP18, VPS26A, USP15, ABRAXAS2, ECH1, PON2, TXNDC5, TLN1, GRPEL1, RBM46, RPL9, SF3A3, DLD, FAM32A, HMGB1, PCK2, PUF60, CTNNBL1, RPL39, SUMO2, HADHA, NAMPT, DARS2, OAT, EIF3H, WBP11, H1-3, MORF4L2, TIGAR, PSMD8, RPL23, DNAJA2, GLUL, PSMD7, RPL11, PSMD12, GFPT1, TAF4, H2BC21, ALYREF, QRICH1, RBM4, GAN, RCC2, LMAN2, GSTO1, RPL22, CALD1, PRSS3, LYPLA1, PPIG, ECHS1, CPSF7, DHCR24, DHX9, ZNF705A, U2AF1, GTF2I, SRSF7, RBM42, SF3B1, MYL12A, GPN1, DNMT1, LARS1, SRPRA, RAB6B, MGST1, SUMO3, AP3S1, PSMD13, NUP54, NCLN, PDIA6, ATP6V1G1, MACROH2A1, SNRPG, EIF3F, KRT10, NOP14, ODR4, CDH17, ACTN4, DNAJC9, PSMB7, PAWR, DDOST, KRT15, PKM, PFN1, CHORDC1, ALDH9A1, EIF2B2, SAAL1, EIF3C, RPS10, SF3B6, KRT19, HEATR3, EIF4A3, P4HB, HSD17B4, ACO2, PSAT1, SCD, SRSF3, IDI1, GLUD1, SF3A2, ORMDL2, REEP6, LMNB2, PABPC1, RIDA, RPL5, COQ8A, NT5C2, DCPS, H2BC4, LSM14A, VDAC2, BAX, HNRNPH2, PPP1R12A, H2AC14, KRT78, TUBB3, AKAP8L, EIF2B3, HELLS, HIBADH, FKBP3, ERH, UBA52, PDCD5, GOLGB1, HNRNPH1, GET4, NADK2, ATP6V1D, ARGLU1, CNDP2, NSFL1C, SRP9, AK4, NUP93, EIF3CL, IPO11, PSME3, LTA4H, CPSF6, SEC23B, KRT6A, ALDH2, SNRPD2, FBXO21, SSB, RPS5, SMARCE1, EIF5B, RPS19BP1, RPS27L, RBM27, ATP6V1A, LMO7, SF3A1, DHX35, RTN4, AKR1C1, RPS19, NDUFS2, RAB10, ALDH1B1, GPX4, TARDBP, ELOC, CARM1, PDIA3, HDHD5, PGAM2, PFKFB2, ATP5PB, RNPEP, PSME1, COPS6, TMED10, TRIM27, XPNPEP1, PSMC5, CAND1, NUDC, GNAL, DDX39B, RPS27A, H2AC7, RPS16, VPS4A, H2AZ1, TXNDC12, VCL, ACOT7, RPS24, CKAP4, BAZ1A, PYCR1, H2AC20, H2AZ2, SRPRB, PCYT1A, OTUB1, MRPL55, CHMP1A, RPS28, EIF5, MTMR14, AARS1, STEEP1, SEC24C, PLP2, LAMP2, UBC, ATP6V1E1, GLDC, SNX5, AGMAT, EMD, DSG1, PAICS, RBM12, RPLP0, ARL6IP1, ATIC, DDX3X, TFAM, RBM39, HDGF, MSH2, SAMHD1, BCCIP, NLRP7, GSTP1, GSTK1, SND1, CGNL1, MCTS1, DSC1, PPIA, PRDX1, EIF4G1, TALDO1, RBMX, CTSB, SEPTIN2, PRPF31, GSTA3, CAPRIN1, CCT5, EEF1G, ATP5F1C, HNRNPA1L2, GLRX3, PDLIM5, CANX, AP1S3, HSD17B12, UBA2, MCM2, IPO4, SRP19, PAIP1, PDLIM1, NDRG1, CCAR2, EIF2A, RPL30, UBAP2L, RPS13, SSRP1, CYP2S1, POLR2E, HBA1, SRSF11, FKBP4, RNH1, TXNDC9, MAP4, UAP1, ABCE1, ARID3A, RNF114, POLDIP3, SEPHS1, RBM10, USP14, PSMA4, SACK1H, PRPS1, HADHB, PSMA7, MFAP1, DR1, EIF3G, CDC123, DDX1, SNRPN, TUBB4B, PPA1, KRT6C, SLC25A11, MTHFD1, SUB1, PSMD4, GTF2F2, TBCB, HMGB3, CHCHD2, H3-5, HNRNPR, LRRC47, H1-2, QDPR, G3BP2, SEC61A2, AHCY, HSPD1, TCEA1, NFAT5, RPS15A, PEPD, PAPSS1, GSN, PLIN3, SUGT1, KRTCAP2, GAPDH, SEC61B, RTRAF, UCHL3, ENAH, ARHGDIB, PGAM1, STARD10, CMAS, HSPA4, DPP3, DDX17, PLOD3, EIF2S1, LPCAT3, ST13, VIL1, DNAJB11, EFTUD2, AHSA1, DCXR, ABLIM1, OSTC, PSMB4, DDX5, ARL1, PGM3, H2BC12, MSH6, GCN1, GOT1, STIP1, C19orf53, ACSL6, CCT8, PFKP, DNAAF1, NUDT5, H2BC12L, ASPH, ARF3, SHMT2, H2BC17, RPS20, HS2ST1, RPL7A, OGFR, PSMG1, CHTOP, AKR7A2, GNAT2, SNRNP200, RNF20, RPS11, TXNL1, CBS, PSMG2, ETFA, PNPO, TPI1, PDAP1, G3BP1, H3-3A, FN1, ANXA4, PFDN2, MAT2A, GNAT3, RPL37A, TMEM33, SYNCRIP, ADSL, DPYSL2, SNRPB, EIF5AL1, RPL26, SNAPIN, HNRNPAB, CALR, AKR1A1, CBR1, NCEH1, SRP14, ATP6V1B2, ATP5PO, HK2, RPS9, DEK, UGDH, AP3D1, SRSF6, BRCC3, FARSB, RPS3A, DERA, RTKN, DPP9, TMED9, H2BC26, SUCLG1, XRCC6, GPKOW, BLVRB, FNTA, RARS1, EIF2B4, RBM3, SRSF1, CHMP2B, AHNAK, IGF2BP1, ACADSB, PSMD3, RECQL, PCBP2, EIF5A, TNPO1, VDAC1, EIF4A2, ZNF207, RPL3, XPOT, DENND10, YARS2, ACSL4, ESD, FASTKD4, DNAJC7, ACTN1, QPCTL, SARS1, COPB1, RPL22L1, COPS8, RPLP1, NELFE, MVK, PDCD6IP, SERF2, HEXB, ARHGAP42, NONO, NCBP1, HMGCS2, SURF4, HBB, TIMM44, TMED7, MCM5, SNRPA, PGK1, SET, MMS19, PSME2, MOB1B, XRCC5, OTUD4, HMGA1, CTTN, RAB18, GALC, KRT14, CASP14, TM9SF3, RPS29, PTS, SEPTIN9, NTPCR, NPM1, ALDH18A1, HSD17B10, PPIL1, MYO1G, BTF3, HSPBP1, GPI, ARPC2, EIF3B, NIF3L1, MTA2, MOGS, SAR1B, ATP5MG, PCYOX1, CHMP4B, CAST, MAGOH, ATP1B3, DNAJA3, SNRPF, RPL28, RER1, ORMDL1, RANGAP1, SSR3, TECR, KRT16, HNRNPA0, PRSS2, UCK2, TPT1, PPT1, SPR, XPO5, TMEM258, SEC16A, CKAP5, DUT, PRDX4, RBMXL1, ERP29, LSM12, MCM3, IPO7, UBE2NL, EIF3E, PSMC4, CROCC, SLAIN2, RUVBL2, MAL2, DENR, PPM1G, NME1, MYL3, SAE1, MAP7D1, COMT, COPE, MAT2B, BCLAF1, H1-10, GATAD2A, BZW2, VEZT, FUNDC1, RUVBL1, NIPSNAP1, RPS25, GLB1, TUBA1A, CPNE1, PSMD14, TTLL12, GGH, CAMSAP3, DYNLL2, PPP2CB, COTL1, NAP1L4, CDV3, ANP32B, H1-0, SAP30BP, BCL2L1, VPS4B, RPL17, TRAPPC3, CCT6A, MATR3, CYRIA, COPG1, RPL31, CUL2, MVB12A, U2AF2, VASP, OLA1, RBM25, APMAP, HNRNPK, TUBB4A, H2BC15, MOB1A, EIF3D, OSBP, DIS3, ECHDC1, ILF2, YTHDF1, COPZ1, SLC25A5, TSNAX, SRSF2, RPSA, LSM8, KRT2, H2BC5, GOLT1B, EIF4E2, SBDS, MRRF, EWSR1, RPS17, TKT, CNTN2, SYNGR2, MCM4, H1-5, PAFAH1B2, KRT23, GANAB, KCTD17, PHB1, TRAP1, EIF3J, CCT2, MRPL48, FAM50A, CES1, KLHDC8A, LAD1, RPN2, ABCF1, AP1B1, RTCB, RPA1, MAGED2, PUS7, EXOSC6, RPS14, H2AC6, RPL7, MYH14, EBP, ACAT1, DPP7, PSPH, KRT73, EIF4A1, FRG1, DIAPH1, SCCPDH, SERPINB1, HACD3, ENO2, GNPNAT1, PTBP1, CAP1, SLC25A4, HPRT1, DDX21, CAD, DNM1L, HDLBP, MTA3, PYGL, FOXP1, RPL4, LSM14B, KRT80, RIC8A, PCYT1B, RPA2, G6PD, LGALS3, ABCF2, SETSIP, ECI1, TSN, MYH9, GLUD2, APEH, HSPE1, MYL12B, RPL38, CSE1L, NCKAP1, PSMA2, AP1S1, EPCAM, FARSA, NDUFA9, DPP4, YTHDF2, CIRBP, RPL24, ERO1A, KCTD5, PSMA3, PRPF8, EMG1, PSMA1, RPS2, PFKFB3, SRRT, IPO5, RPL32, NPEPPS, TRA2B, SEC22B, RPL13A, MACROD1, EIF6, RPS4X, HSPA6, RCN2, LMNA, HNRNPM, GALK1, ZC3H15, VPS16, WARS1, WAPL, KIF2C, MT-ATP6, NIT2, ASCC1, RCOR1, MTHFD2, NARS1, ENO1, RDX, RALY, H4C1, DHRS7B, SUPT16H, FDPS, COPS7B, HM13, ATP2B4, CS, PHB2, APOE, NOB1, TMEM214, PA2G4, HSPB1, GSR, SDF2L1, FH, PIGT, PTGES2, GARS1, SERPINH1, MORF4L1, GOT2, C11orf98, RPL10, PPP4R3B, EEF2, LCP1, RIOK1, MSMO1, ACAA2, PSMC2, SNX1, BANF1, FLG2, COMMD9, NUTF2, RPRD1B, HNRNPD, CYP51A1, ADRM1, CLPP, VPS35, KIAA1217, CAP2, MDH2, BCAT1, IDH3B, HNRNPA2B1, HSPA1B, CTSZ, TUBB8, PREP, PYM1, APEX1, ACLY, RIC8B, QARS1, REEP5, KRT79, HNRNPL, HRNR, H2AC4, DNPEP, HMGN1, KPRP, HPDL, DDX46, PSMA5, RPS26, MYADM, C1QBP, CNPY2, RALYL, ACSF2, DDX19A, HSPA5, PSMD1, MDH1, GSTA1, ZGPAT, HYOU1, UMPS, DIMT1, RPLP2, H2AC18, ACADVL, CNN2, SNRPE, ERP44, CPVL, PPP2R1B, ILF3, ARF1, DPYSL3, CCT6B, EEF1B2, HNRNPA3, ELAVL1, PSMD5, ACAA1, TMSB4X, GLO1, CTSD, YBX3, CFAP20, YTHDF3, GSPT1, HMGA2, NME2, CAPNS1, RPS21, TRIM28, RPL10A, NCBP2, POLDIP2, IPO8, TMOD3, HSPA9, PRRC1, DDX47, CYFIP1, MOB2, KRT20, EDC4, RPL19, NDUFAF7, TWF1, CCT4, MTA1, EXOSC8, ASL, ISOC1, H3-4, DHCR7, SGTA, TUBA4A, COPS5, EIF4B, SKP1, TBC1D4, CSNK2A3, RPL27A, SUCLG2, CYB5R3, PSMB2, CTPS1, HMGCS1, PRSS1, HSDL2, ACADM, H2AC12, POLR1C, GMPS, PEX5, IST1, DDX50, ASNS, GCDH, LYRM7, GSTA2, USP5, KHSRP, UTS2, SERPINB6, KRT17, KIF5B, IDH3A, TCP1, LONP1, CMPK1, ERAP1, UGGT1, SRP54, ARF4, TES, DSTN, ALDOA, HMGB2, ENDOD1, EDF1, IMPDH1, TRIM4, MRPL46, NSUN2, ARPC3, MYDGF, EIF2S3, UAP1L1, MSN, SEC61A1, PIP5K1C, RPL21, UGP2, SEC23IP, SHPK, DARS1, SRM, MCM7, TOP1, LSM4, AKR1B1, TBCA, TMA7, TMPO, PSPC1, PSMC1, NLRP2, NUP155, LAP3, ADH5, HBD, ARPC5, PRTFDC1, LASP1, MIF, TMSB10, SEC63, AP1G1, RPL34, SNU13, SHMT1, SYPL1, H2BC14, NUDT21, GNPDA1, FIGNL1, TFIP11, VARS1, PRMT5, CHERP, PRDX2, LRPAP1, LYRM4, NDUFS3, PABPN1, FNTB, TK1, AGPS, CSDE1, HNRNPU, H2BC18, SRP72, ATP5F1A, HSP90AA1, HNRNPC, DAD1, RAB1B, TUBG2, COX5B, CKB, AIMP1, RANBP1, KIF11, FLNC, CFAP157, NOP56, PSMC6, LIMA1, RBM14, PSMD2, EMC1, TPM3, SEC11A, NELFCD, VPS29, HSP90AB1, CNN3, SNRPD3, SEC24A, SRSF8, FDFT1, SLIRP, NOP58, PSMD6, H2BC13, ARHGEF1, IDH2, CCAR1, PSMB3, VIM, IVNS1ABP, M6PR, PGAM5, PPP6C, RPL8, UBE4A, SNRPD1, ALDH1A1, HADH, CLIC4, MRE11, ANXA2, FASN, SORD, ACAT2, CYCS, TOMM34, LMNB1, SGPL1, TM9SF4, SAR1A, MRPS7, NOLC1, NUP98, PDXK, PGM1, LUC7L2, USO1, SSBP1, SNX2, EIF4G2, TUBA1B, FABP5, MYL9, DDX19B, ME2, SLX9, ERGIC2, CISD2, TUBA1C, PSMA6, PPP1CB, NUCLEOLIN, TAGLN, RPS27, PSMB5, TRIM25, DECR1, EIF1AY, PYGB, ARPC4, TRIM21, XPO7, HMBS, CHD7, TAGLN2, CRBN, RPS3, COPS4, ALDH3A2, TSG101, PSMB1, LIMS1, ETF1, CUL4B, ARPC5L, RPL12, SMS, FAU, NFS1, PEG10, NSF, SPIN1, H3C1, RPL18, PIP4K2C, AHR, ANXA3, SNRPA1, OXCT1, ACSL3, SLC25A6, ADSS2, GNAS, FUS, CBX1, AK1, PABPC3, UPF1, PNPT1, SHTN1, KRT9, GATAD2B, DRG1, NASP, DCD, MYL6, NAA15, RBM8A, COPS7A, CAPN1, EPPK1, PLBD2, MCCC2, AAR2, PRPS2
Column: 12964_2022_823_MOESM12_ESM.xlsx-Sheet3-Unnamed_1
Caption: Additional file 11: Table S8. Coverage comparison between the Ras signaling network reconstructed in this work and 3 experimental network sources

Genes (394): LDAF1, NHP2, STX12, PLEKHF2, C11orf52, PLEKHA6, VPS13C, STEAP3, PHACTR4, ZDHHC14, UACA, CFTR, ABCB1, PLCB3, UNC5B, SLC4A8, SMPD4, ATP11A, ARFGAP3, SPAG1, NECTIN1, EBAG9, CEACAM1, S100A11, GPAT3, SYTL4, KIF26B, RAP2B, NF1, F11R, CARMIL2, SPECC1, CASKIN2, RAB3B, ADCY6, CPNE8, PTPN13, SLC12A7, VANGL2, ATP10D, ZDHHC20, PALM2AKAP2, ZC3HAV1, NAPEPLD, NOX1, VANGL1, ABCC5, C2CD2, SPRED2, VPS51, NECTIN3, VAMP2, CRNN, ATP13A3, FNBP1L, AUP1, PI4KA, SNX30, KIRREL1, DTNA, COBL, RP2, SLC6A8, VAMP5, MICAL3, SLC16A3, FERMT1, CPD, GPRC5B, STX10, NPTN, SLC29A1, ESAM, CADM1, PARP12, GJC1, SLC5A6, SMAGP, INPP5F, FCHO2, PCDH1, TMEM87A, SLC4A3, LDLRAP1, MPP1, SCARB1, TACSTD2, LSR, PSD3, SLC34A2, RABL3, NHERF2, PPID, EDAR, SACK1F, UBXN4, PLSCR1, PACS1, LRRC57, SEMA4C, GULP1, MTMR10, SLC12A6, ARFIP2, STX8, SLC20A2, PRTG, CDCP1, CNNM3, CACTIN, CLDN3, RAB11FIP1, SLC75A1, MUC13, VTI1B, NRP2, PTPN3, CHCHD3, SYT7, PLSCR3, CHP1, CLDN1, PLCB4, FNDC3A, DAB2IP, RUFY2, DLG1, PRXL2A, PLSCR4, HMOX2, EPS8L2, RALGAPA2, VPS13A, OSBPL10, IPMK, AGFG1, COL3A1, SLCO4A1, KIAA0319L, IGSF3, EXOC3, PTPMT1, DIAPH2, MEAK7, PODXL, TRIM13, GNL3L, FERMT2, CD46, SNTB1, TMEM51, ANTXR2, STX5, TBC1D5, GPR107, CALML3, PPFIBP2, SLC26A2, ARHGAP1, DIP2B, EFR3A, LRRC7, PGCKA1, MTM1, STXBP6, SPRED1, MACF1, EPB41, DCUN1D3, EHBP1, ARHGEF16, PLLP, ATG4C, FAM91A1, MACC1, RALGAPB, DLGAP4, RLIM, CBARP, WLS, APPL2, ZDHHC18, PTK7, STXBP3, FARP1, TACC1, LEMD3, CTNNA2, CHMP6, RASAL2, PHACTR2, VPS45, DSG2, ANKRD26, MXRA7, TRPM7, FNBP1, MAPKAP1, HLA-G, TANC1, LRSAM1, MYO1E, ARFGEF2, LGALS8, ABCG2, CDC42EP4, MARCKSL1, SLC7A11, SLC38A1, MXRA8, VMA12, SLC29A2, SLC30A4, SNX11, MPZL2, HRH1, SCAMP3, STIM2, RELL1, BAIAP2L1, SNAP23, ARHGAP29, SLC19A2, TRPM4, RAB13, SLC39A10, SLC7A1, LZTR1, MAP6, IGFBP3, NCCRP1, MCAM, LMAN1, EFR3B, ZRSR2, ARHGEF26, COL2A1, TBC1D10A, DEPDC1B, PANX1, ELMOD3, STX6, GCC2, FZD6, SLC19A1, PHLDB2, SLC35F2, PHLDA1, PROM1, GOPC, CDC42EP2, OAS1, SLC43A1, VPS28, NAV2, VAMP4, DLG5, GOSR1, MTMR12, SLC20A1, NECTIN2, SLC30A1, UBIAD1, ANO6, TMEM94, PLEKHA2, ZDHHC5, SH3BP4, SCAMP1, AVL9, RAB37, STOM, AP1AR, GOLGA5, SIGIRR, PLXNC1, PTPRM, ARL13B, OCIAD1, PCDH7, FLRT3, FLVCR1, KRIT1, PLEKHA1, ARHGAP21, C2orf72, ABCC2, RAI14, MPP7, OCLN, EXD2, SLCO2A1, LLGL1, OSBPL8, SFT2D2, LGALS7, PRR15L, ASPSCR1, INA, VPS53, EPB41L5, ST14, DSC3, SNRNP27, SLC4A7, CTDSPL, SERPINB3, ADCY9, ASPRV1, NEB, PDZK1, SLC38A2, CDHR5, NUBPL, LTAP1, DCBLD1, ADAM9, OLR1, SYTL2, NIBAN2, DEPDC7, CD44, MME, DNAJC16, ANTXR1, EPN2, CD276, DLG3, YKT6, SPRY1, FAT1, MYO18A, TTPAL, RAB34, ARHGAP31, EEPD1, PRG4, CLTRN, KIF16B, FLOT2, CCDC25, SEMA6A, LAMTOR1, ALG13, DOCK9, GOLPH3L, PPP1R37, LNPEP, CXADR, SPCS2, CLDN6, FGD6, TBC1D8, EPB41L4B, PALS1, PLXNB2, CPLX2, DCBLD2, PHLPP1, CDCA3, DGKD, ABCC1, SLC6A6, SLC11A2, TAF2, SLC15A1, VAMP7, TGOLN2, GPRIN1, NDUFAF2, PALM, STX3, DOCK6, BUD31, SLC7A2, SLC5A3, PLEKHO2, KDF1, PTTG1IP, ADD2, SIGLEC6, EHD3, AGTPBP1, GOSR2, GPRC5C, SLC26A6, SLCO2B1, CD99, JPH1, SPTBN2, STX4, TMEM237, SLC1A3, TTC4
Column: 12964_2022_823_MOESM12_ESM.xlsx-Sheet3-Unnamed_2
Caption: Additional file 11: Table S8. Coverage comparison between the Ras signaling network reconstructed in this work and 3 experimental network sources

Genes (118): FAM174A, IDS, RFXANK, FUOM, PLEKHG7, FGL1, BTN3A1, C1QTNF1, SUN2, HCST, ZDHHC1, GGPS1, MAGEA3, P2RY10, CLEC11A, NHSL3, DEFA5, AVPR1B, FEM1A, ISCA1, CRYBB3, D2HGDH, NRN1, MARCHF7, TRIM11, PRMT2, SLC31A1, URI1, YPEL3, LENG8, GPR150, NPAS1, FKBPL, EID3, MAP1S, IFT70A, KLHL2, ABLIM2, DCTN3, S100P, ZNHIT2, MAP1A, CYP1A1, FAM43A, SULT1C4, ITPRIP, ABCB9, ATG7, LY86, KCNE1, CPNE2, ANK1, B4GALT2, AMZ1, INF2, NES, AHNAK2, UTP18, OPALIN, LIPF, PTGER3, P4HA2, JTB, RAB28, TRAK2, SSUH2, USP47, HIF1AN, ARMCX3, KLHDC3, HORMAD2, TMEM52B, SH3YL1, KLHL29, EPDR1, DDHD2, NOL11, USP28, PSG11, NLGN3, AKR7L, ANKS1A, ZZEF1, ZNF382, CACNG5, ARMS2, ITPRIPL1, ABLIM3, MTHFR, FRMD4B, MANSC1, MAP1B, RILP, TUBB1, CFAP141, KLHL34, B3GNT3, CFB, NT5C, RNF19B, GNL2, P3H1, APOD, KLHDC10, PRKAR1B, NPRL2, SOHLH1, LPP, ATL2, NDUFV2, DELE1, CCM2, KCNC4, TGM7, FCN3, FLRT1, CLASRP, CIB2
Column: 12964_2022_823_MOESM12_ESM.xlsx-Sheet3-Unnamed_3
Caption: Additional file 11: Table S8. Coverage comparison between the Ras signaling network reconstructed in this work and 3 experimental network sources

Genes (195): CIAO1, CSNK2A1, CFL1, JUP, PPP2R2A, PRPF19, PPM1A, UBE2D3, DDX41, PAK1, AP2B1, ACTA1, DBNL, VCP, COPB2, MAPK8IP3, RAB14, DNM2, RHOC, TPP2, COPA, EIF3I, PPP2R5E, EML4, RPS6, CD2AP, PRPF40A, GALM, DCAF7, RAB5C, CCNK, EEF1E1, CDC73, KPNA4, SDF2, SCYL1, MAPK15, MARS1, AP1M2, ACTB, TCERG1, PARK7, WDR83, RHOA, RBBP4, IDE, SIK3, LRRFIP2, CORO1C, COPS2, WDR77, UBE2L3, ACTG1, CSNK2A2, ILK, GNAO1, SKIC8, RSU1, KRT8, WDR1, KPNA2, STK31, SFN, RFC4, PARP1, TXN, USP7, CLTC, UBE2O, STAM, PARD6B, HGS, TRIP10, PDGFA, FLNA, RYBP, STT3A, RBBP7, KPNB1, CAMK2D, KPNA3, TFG, THOC3, ACTR1B, RPL29, TPD52L2, STK38, ATXN2L, WDR82, SEH1L, PPP2R1A, CSNK1E, ARCN1, ANXA1, STMN2, CDK6, MDK, TGM2, KRT18, ACTR2, PTPN11, EIF4E, UBE2D2, RAC1, ACTC1, PRKCSH, MAPK1, UBE2I, RAN, STMN1, GEMIN5, SPAG9, BUB3, ARRB1, PAFAH1B1, FEN1, TAB2, DFFA, UBE2N, PNP, CLIC1, RPS6KA3, PPP4R3A, FLNB, TXLNA, PRPF6, STRAP, ANXA5, AP1M1, NRBP1, ACTG2, GNAI2, CSNK1A1L, EEF1A1, SNRNP40, PMPCA, KPNA5, UBE2S, RIN2, CTSA, UBE2M, UQCRC2, CDC42, SMU1, THRAP3, TAB1, RAP1GDS1, ATP2A2, KDM1A, RAE1, UQCRC1, PRMT1, ARPC1B, SEC13, PCNA, SEC31A, RANBP3, STAT1, OGT, KPNA6, CSTF1, CSNK1D, RACK1, TUFM, AP3M1, TBL3, KHDRBS1, RBX1, ACP1, AP2A1, VRK1, STK38L, ACTR3, BAG6, STAT3, CDK1, MAP3K7, PPP5C, PAAF1, MAGED1, KPNA1, UBE2V1, XPO1, ACTR1A, GNB1, PKP3, AIFM1, OXSR1, PQBP1, DDX6, DBN1, JAK1, PPP2CA, ACTL8, PEBP1
Column: 12964_2022_823_MOESM12_ESM.xlsx-Sheet3-Unnamed_4
Caption: Additional file 11: Table S8. Coverage comparison between the Ras signaling network reconstructed in this work and 3 experimental network sources

Paper: PMC8896392 (part 5 of 6)
